Paper: PMC5670244 (part 18 of 24)
Source: Rummagene, which extracts columns of genes from supplementary tables. Genes are given as human symbols even where the study used another organism, and not in the table's order.

Column: 41598_2017_15221_MOESM6_ESM.xlsx-GlattOut-Unnamed_207
Caption: The constructed network contained 21**5**  Supplementary Table 5
Genes (255): TUT7 TMEM71 RERE UBE2R2 PRKACB NLRP12 TSFM PYCARD LY96 ZBTB25 PANX2 IGF2R ELP1 PXN RRP1B UBE2W KBTBD2 TOPORS PDCL3 SPI1 PFKFB4 SNRPF STN1 STX10 TMEM161B MTFMT USP32 NCSTN STAT3 GNG5 TMEM127 RAB31 RAB7A KDM4C ZDHHC18 RNF130 LSG1 NSUN2 MOB3A NOL11 PPM1D RASSF3 SPRYD4 PSEN1 PTEN WDR89 HNRNPK GAB2 MXD3 PPP1R16B PDZD11 STX3 TRIM25 PCBP1 ZNF331 RAF1 MAPK6 PFKFB3 PTAFR RXRA MNDA ZBTB40 MAP3K4 TSEN34 PILRA R3HDM2 TSLIG3A IQSEC1 SDCBP USP13 PLIN4 H2AC6 NKRF PGM3 UTP15 TIMM21 THOC1 RER1 SP1 EID1 SAP30L ZNF746 NEMP2 STRN4 SEC14L1 MAML1 ZNF267 IRAG1 TFE3 NUP58 FTSJ1 TRIM24 RYK NDE1 MPP1 TET2 SORL1 PHOSPHO1 TLR9 PPM1B SPTLC2 SIK3 TLR4 GATC TMEM134 RGS14 RNF167 SCAMP3 YY1AP1 VPS4B POLR2D PLAC8 GIMAP5 RETREG3 RNF145 MANSC1 H3-3B WDR4 RAPGEF2 HINT2 UNC13D SLC44A2 KLF12 NRDC PRPF39 NVL SOD2 GABARAPL2 ZNF644 MAU2 SNX6 IP6K1 SPOCK2 FOXO4 ZFP82 SLC12A6 NEK7 HEATR6 STXBP2 NRBF2 RASSF2 POLE3 TPD52L2 ZNF862 STAT6 TRIM59 WDFY3 PAQR3 RNF19B UMPS STAU1 HCLS1 LSM11 RPUSD4 TARBP1 SCOC WDR12 RRM2B PDK3 SNX13 MRPS23 COP1 VMP1 RCOR1 SRSF2 FANCM RHBDD2 TMEM109 UNC119 RTTN TRMT6 PACSIN2 SPEF2 FRAT2 TULP3 SLC15A4 FPR1 VASP SH3GLB1 KIAA0232 NUP214 SUPV3L1 PPP1R10 LAT2 GUF1 PIK3CG PIGY TAF3 EIF3B PGK1 LEO1 RPL36A TSC22D4 NR3C1 SOS2 SWT1 ZSCAN30 SLC9D1 MARK2 PMPCA TOP3A ZNF467 BLTP3B THAP12 YARS2 RPL18A XPO4 RPL7L1 FMNL1 MAPK13 NGDN ZNF568 OS9 SNRNP40 USP38 TLN1 PPP2R1B RPL7 WBP2 UBE4B PBX4 ZNF32 TADA2B SBDS NDEL1 SMARCD2 ZNF594 TIGD2 LYST TBC1D10B AREL1 LIN7A MOSPD2 RGS19 RAB8A LARS2 LASP1 DHX34 SLC4A7 MAEA RASGRP4 RPE PITPNA KLHL21 GTF3C3 SLC6A6 LAMP1 POMGNT1 RAB8B SLC35A2 PHC2 PHF20L1 POLR3A THYN1 RAB24

Column: 41598_2017_15221_MOESM6_ESM.xlsx-GlattOut-Unnamed_209
Caption: The constructed network contained 21**5**  Supplementary Table 5
Genes (244): FRAT1 IQSEC1 UBIAD1 PHC1 PHKA2 WDR4 LST1 RAD21 RXYLT1 PURA LETM2 RRM2B RAF1 RPUSD4 ZNF320 SSH2 RCOR1 MSL1 ZNF461 RP2 HACE1 ZCCHC4 PRKCD TLCD5 NLRP12 TP53I11 TXN LANCL1 PAQR3 RASSF3 TMEM237 SDCBP LIN37 UBE4B ST6GAL1 STX7 RNASEH1 TALDO1 VMP1 S100A9 NVL SC5D NOL10 FHIP2A RASSF2 UPF1 UBXN2B DIMT1 NIF3L1 S1PR1 UTP23 TMCO6 TMEM143 MAP1LC3B PTCD3 PPP1R18 TADA2B GCA ZBTB33 SDF2 POLA1 RHOA MRRF FBXO21 TLR6 TADA1 USP32 TMEM97 XPOT RIC8A PINX1 H2AC18 KDM2B NECAB2 SRSF8 RAD51C ZNF394 LYN TIMM44 GIT2 NIT2 POLR2J LATS2 FTSJ3 OS9 SLC35A3 PHF12 SMC5 IL6R IL1R1 TMCC3 FANCM NDEL1 ZNF540 HEBP2 NRBF2 PHC2 UBAP1 SLC15A3 HCFC2 ZFP36L1 MAGED1 PLXNC1 ITGA5 THUMPD2 RTN3 ZNF420 TM2D2 PALB2 RGS19 USP53 SIPA1L2 PKN2 USP8 ELOVL5 MBD6 STK35 MCPH1 DENND10 PPP1R16B GABARAPL2 EIF2AK3 TRIM14 TIMM21 PTPN12 RSBN1L PCBP2 STX3 RPL6 RTN4IP1 SLC22A4 NDUFB8 NOP56 MARF1 GNPDA2 ZMYND11 RPL9 TXNRD1 LEO1 PIGK ZNF117 GUF1 RFFL PCYOX1 RABL3 RSAD1 SHOC2 TBC1D30 FOXO4 PPP1R12A HPS4 ZNF570 PNRC1 ZNF644 LASP1 MARS2 SPOPL PLEKHM1 VPS36 ZBTB40 ZNF649 RALB NUP37 UBN1 LMNB1 RBM22 SOS2 MPPE1 POLR3E TYK2 UBE2B PGS1 SNRPD3 SPTBN1 NUMB UNC13D PLAC8 TG RAB24 STAT3 PRMT3 USP36 NFAM1 SP140L OSBPL2 MOB3A PDHX WRN RHOG TSR1 KIF13A PTGS2 TIMM23 PDLIM7 OSBPL11 WDR26 IL17RA CNOT9 WWP1 PPP4C SP3 GIMAP7 STX4 PARP15 FTL NGRN SPI1 MARK4 TSPAN5 RBAK TMEM138 ZBTB5 RPAP2 MAP2K3 SLC6A6 IRAG1 SPTAN1 POP1 TOPORS PCSK7 TTC3 UPRT MYD88 SUSD6 PI4K2B TYW1 SDAD1 YPEL5 NSUN2 IST1 MAST3 SPIN1 HNRNPH2 RWDD2A RAN RALGAPA1 RAB32 MBD2 ZNF583 SYTL3 MTHFS PPP2R3C SORL1 LUZP1

Column: 41598_2017_15221_MOESM6_ESM.xlsx-GlattOut-Unnamed_211
Caption: The constructed network contained 21**5**  Supplementary Table 5
Genes (254): TMEM109 SYNJ1 RMND1 KDM6A TNFRSF1B PPP1R15A UBAP1 MBD6 MRPL9 PIGU SHOC2 PHTF2 ITPRIP TLR8 USP12 RBMX TNRC18 PRKCQ RNF24 RALGAPA2 WIPF2 ZNF563 ITGAX TYW3 FTSJ1 HACL1 DLG1 SAAL1 RAP1A ORC5 SLC24A1 KRABD5 NEDD9 PIK3CD ELL ZNF623 NUMB NPL NUP58 TBC1D14 RRAGC MTMR3 RPE RNASEH1 UHRF2 INTS7 SNU13 UBA2 REPS2 POLR3C WDPCP TNFRSF10C WWP2 ZNF682 RPL7 LILRA2 MSL1 KIAA0513 SPAG9 GAB1 STAT3 USP10 TMCC3 MATR3 SCOC SQOR PPP3CA NOC3L P2RY8 SPEF2 PPP4C IL1RN UBE4B MAP3K4 PARP1 NUP214 DENND10 POLR3A PRPF39 MBLAC2 PTPRE MANSC1 ZNF649 PI4K2B RGS14 HMGN3 NECAB2 TMEM18 TLE3 POMGNT1 TP53RK KIAA0825 H3C4 POGLUT1 SORL1 STARD10 GIT2 STK3 USP5 SPRY3 RBM5 TMEM167A SMPD4 ZNF438 TMEM41A USP13 TMEM161B MBNL3 PCID2 USP3 TIMM21 WDR45 LILRB5 SRGAP2 RIC8B TP53INP1 WDFY3 NOP56 MAEA SET STARD7 PCCA PKN2 RNF111 ITPK1 METTL3 GAB2 SMARCAD1 FPR1 WDR46 PHF12 S100P YPEL5 RABEP1 ZMAT5 SUPT3H ZBTB7B ST6GALNAC2 ZNF485 STK40 TBC1D10B MRS2 TALDO1 MTFMT RTN3 TSG101 STXBP2 VASP HNRNPK MARCKS NONO SOD2 HCLS1 USP9Y OAZ2 MXD1 HCK UBE2W RHOH ZFP62 TTC39B SLU7 LPGAT1 RASGRP4 RBP7 RAD18 LRCH4 PRKCD RXRB TOE1 SPAST ST8SIA1 SLC8A1 PREX1 MAPKAPK5 MYO1F PACSIN2 ZNF175 NUP153 TAF9 GLMN SVIL ST6GAL1 RSBN1L WDR3 PDLIM7 THYN1 YTHDF3 GMIP PPM1A RPS23 LMAN2 CMTR2 GCA VCPIP1 FBXO21 UBTD1 MAU2 RXYLT1 PSEN1 SEPHS1 SHKBP1 ZNF746 HSBP1 YIPF3 PRKAR1A SAMM50 RXRA PURA PILRA NNT IL6R TBC1D1 PGAM5 TBCCD1 TRIM16 FCGRT VPS37C USP14 SUPT4H1 PLEKHA1 SNAPC3 ZBTB25 LSP1 MED13 VBP1 PWP2 PNRC1 LAMP2 UBXN2B PPP1R21 ZNF146 GPAM SLC6A6 CYRIB MAP1LC3B2 PHF21A PLEKHG3 PXN RBM23 H2BC18 RHOG TMEM223 MAGED2 PHF2 ZNF510 YARS1 SENP2 ZNF267 RNF125 OSBPL2 PHF10 PORCN ELP3

Column: 41598_2017_15221_MOESM6_ESM.xlsx-GlattOut-Unnamed_213
Caption: The constructed network contained 21**5**  Supplementary Table 5
Genes (242): NQO2 SCFD2 GABARAPL2 ULK1 GNAI2 RRP1B RASGRP1 ZNF567 SPAG9 PDPK1 VPS37A PFKFB4 RNF24 NFE2 GLUL MAP2K4 WDR43 ZNF717 SH3BP2 TMF1 TAX1BP1 ZW10 PPM1A PHC2 HNRNPH2 RYK USP3 SLC25A19 UBE3B PIK3CD XKR8 MBNL3 ADGRE3 MEF2B HSD17B11 ZBTB4 UBN1 QKI MBD2 SPI1 RPL7L1 PLD1 USP46 SCYL2 KRIT1 ZNF519 LST1 PLXNC1 NOP56 LIPT1 MAN2A2 PIK3CB YPEL5 NAA25 ZC3H8 STAMBPL1 SDAD1 TECR STAT5B MXD1 IP6K1 MCM8 SRSF8 GPR108 PARP2 RNF130 RPP38 TALDO1 YIPF3 OPTN RFC1 RCOR1 LYRM7 POLE3 SDCBP USP9X HCLS1 MTIF2 PIGH ZFP64 STX3 SIDT1 CYRIA SYNCRIP NUP54 HNRNPA3 LSM11 S100P PHF23 ELP3 NIN FLII TBC1D10B PIK3R5 ITPRIP TPP2 TBCEL TFE3 WAS ZNF318 FAM53C MTMR3 MCM3 RASSF3 PPP3CC PPP2R3C ZBTB7B TMEM126A POU5F1 N4BP1 YPEL3 TREM1 VPS4B VPS39 ZNF319 KIAA0232 MED24 MTMR10 HRH2 PRKD2 PXN OS9 NFAM1 LASP1 P2RY13 HPS4 ZNF141 RFFL OSBPL2 UBAP2 HEATR6 PLRG1 TAF5L XPOT PPM1B SGK1 ZWILCH DNAJC2 LRRN1 SKP2 GAB2 LRP10 LRFN1 ZC3H3 PLBD1 USP16 RPS27 PHOSPHO1 TLN1 SMC5 RPP30 VAMP3 TMX4 SPTBN5 SRGN MARK2 PADI2 PREX1 MBOAT7 TRMT61B TUBA1A TBKBP1 POLR3A KIF13A MBD6 RGS19 TMEM50B UBR2 MTFMT RIT1 FRAT1 TRAK2 TMBIM6 RBBP7 USHBP1 RPGRIP1L COP1 MMAA FBXO25 STAT6 XPO6 PTK2B MBLAC2 CMTR2 SEC14L1 ZNF75A PRKCQ TMEM127 SKA2 TOMM70 UBE2Q2 GLOD4 ZDHHC18 RTN3 USP32 RIN3 ZNFX1 PAFAH1B3 RECK LILRA6 JARID2 RNF123 SORL1 PRPS1 SSRP1 FUT7 TRPV2 UBFD1 NOM1 TMEM33 LRRC40 SLC43A2 GDE1 SMARCAL1 TNFRSF1A PPP2CA ZNF792 HCFC2 UBE2B PPAT IL6R RPAIN STAM2 TCEA1 PISD ZNF184 PDIK1L NSFL1C TMEM209 OGG1 R3HDM4 RALGAPA1 UTP14A MRPS27 TMEM88 NOL8 RUFY2 STXBP2 VMP1 SYNJ1 TRAPPC2L PTBP3

Column: 41598_2017_15221_MOESM6_ESM.xlsx-GlattOut-Unnamed_215
Caption: The constructed network contained 21**5**  Supplementary Table 5
Genes (236): ENOPH1 TARS1 MOB3A MESD GLT1D1 PILRA ZNF540 GPSM3 HSPA1A RAB1B PLEKHB2 RHOG YTHDF3 PIK3CG PPIP5K1 SHOC2 METTL14 PPP2R5A SMC5 TCEAL8 WDR75 GEMIN4 SNAPC3 TNFRSF10C RALY GAB2 MCMBP MTMR3 PPP4R2 PPP1R15A RPAIN ZNF91 MAPK1 OSTF1 STRADA MDC1 RAB5B MRPS9 RRN3 PIP4P2 WASHC4 GNB2 NIPBL POP1 RNF130 PINK1 ZFAND5 METTL16 INO80 PI4K2B PRR13 TOMM70 FCGRT RGS2 LPAR2 RTN4 HNRNPK PDCD11 TAB2 SMCHD1 TAF3 VAMP3 SCAI ZNF438 PLEKHO2 HNRNPA3 SGMS1 THOC2 RAB35 PALB2 NFIL3 RTN4IP1 ZNF124 RPS27A ZNF384 ZNF22 SC5D ZC4H2 TNPO3 SLC4A7 WWP2 NUFIP1 SLC10A7 KCMF1 UPF3B RHOA PATZ1 SLC16A3 UROS SAMD4B MYO1F SRGN RNF166 OS9 PPIH IST1 ZNF84 FMNL1 WDFY3 ZNF614 ZFYVE16 SLC38A6 ZNF721 OSBPL2 SPIN1 MBOAT7 SBDS PPM1F NADK SP1 PLXNA2 ZNF248 PLAC8 ST8SIA4 PIK3R5 USP9Y UFD1 UBR2 TRAF1 TXLNG LRWD1 VPS4B LPGAT1 ST6GALNAC2 PPM1K TRIP12 HSDL2 MED9 TLR4 UBXN2B HEATR1 ELP4 STX3 MAGED1 SDCBP LRTOMT SLC25A44 NRBF2 LRP10 PTEN SNRPC DNAJC24 NBR1 NOTCH1 RXYLT1 SETD1B PGM3 PMS1 RPUSD4 MAP3K5 MAP2K3 UBE4B PPM1B SQSTM1 MXD1 PTCD3 SNX10 PPM1G PRPF39 RBMS1 PXN TMEM184B TRMT11 HSD17B11 RAB21 VASP TSEN54 RIT1 NOP56 ST6GAL1 IPO9 TALDO1 NUMB WAS LSP1 QKI RTN3 SEC14L1 ZBTB39 VRK1 KCTD2 RSPH14 GABARAPL2 YIPF3 SH3KBP1 TRAT1 GIT2 TMEM127 MCPH1 RNF19B GNAI2 UBN1 TNFRSF1A NPEPPS VPS52 LATS2 IL10RB FANCC TBL1X OSGIN2 HEATR6 CYRIB GMPR2 OPTN PDZD11 RPP30 ZDHHC18 YIPF4 TM2D2 STRBP PURA ZBTB34 ZFAND3 PIK3CD DCAF1 SLC14A1 TBC1D1 TRIM25 TRIM13 VAV3 LBR STAT3 ZNF320 POGLUT3 UBTD1 RBL1 PDIK1L MBD6 FRAT2 TNFRSF10B PRKACA TBC1D30 PPM1D KIF27 TMX4 RPS6KA1

Column: 41598_2017_15221_MOESM6_ESM.xlsx-GlattOut-Unnamed_217
Caption: The constructed network contained 21**5**  Supplementary Table 5
Genes (245): SEC14L1 VPS13A OSBPL2 PPFIA1 GMIP S100A6 PADI2 PLEKHM1 YY1AP1 TCERG1 LSG1 TPD52L2 NCOA2 PPP1R3B TSR2 RMND5A ITPRIP FIGNL1 RAB5C THUMPD3 LPXN TBXAS1 RAB24 SMC2 PDLIM7 IDS MIER1 RPS3A SCRN1 RAF1 RP2 EPRS1 UBAP1 RSBN1L RTN3 POLA1 PRMT7 PREP SNUPN HTATIP2 FAM91A1 TRUB1 WASF2 MRPL32 ZMYM1 THRAP3 ZBTB25 TTC31 PLIN2 RAB35 SLC26A2 PLCH2 TIGD2 ME2 RFC1 TMEM164 STAU1 STAM2 ZNF146 WBP4 NCBP2 GLT1D1 MIER3 SEC22C SQSTM1 TMEM192 STAT3 PLCG2 SHOC2 TBL1X GRB2 PPM1F XPO6 NAPEPLD PA2G4 RPS4X ZNF3 ENTPD1 PHF2 STX7 PPP3CC ZNF607 LILRA2 PACSIN2 MAP3K4 MBOAT7 TC2N SF3A3 FBXO33 TADA2A KDM4C QKI SRRD PDPK1 N4BP1 MID1IP1 TOP1 USP36 VMP1 SSRP1 ZNHIT3 GIT2 MAPK1 ZNF225 ZER1 RRP15 UIMC1 MTCH1 COP1 PROK2 LRRC4 TMEM127 USP32 UGGT1 RHOG WDR26 SELPLG ICAM3 RRN3 ZBTB4 ZNF217 PLXDC2 WIPF2 USP19 RC3H1 KIDINS220 GNPNAT1 MAP4K4 KDM4B LRRC8C MANBA SLC30A4 RNF130 QTRT1 SERPINI1 HEBP2 PPP4R1 S1PR1 TRIOBP RBAK MDH1 NRBF2 SMARCAD1 SH3KBP1 ZFP62 TRMT11 R3HDM1 RNF10 TOMM40 PRKCB PSEN1 ZNF548 RABL3 LRRCC1 HGS MEFV MED31 MTMR4 DNTTIP1 SNX3 TRAF3IP3 TSHZ1 PLEKHG4 NUP98 PPM1A MFSD6 WBP2 RPP38 GOSR2 XPA IP6K1 SPIN4 MFSD8 MACO1 NR2C1 VAV3 PINK1 NIF3L1 POLR3A OS9 PELI1 ZNF568 ZNF592 SH3BP5L HPS4 ULK1 TOPORS NOP58 RUVBL1 PXN NUP35 PHF10 RXRB KLHL2 PCBP4 ZNF318 SUPT4H1 POP5 HSPA1A SIPA1L1 SMPD4 RXYLT1 SPAG7 RAB31 TFRC OXSR1 SUOX IL21R PRKAR1A PLAC8 TGFA NRBP1 ZNF260 SF3B3 ZNF117 ZMIZ1 S100A9 PIK3CD NUAK2 MYO1F ZFP36L1 STAT5B WDR89 ZNF766 GNPDA2 GALNT12 FTL WAC RNF115 TSEN2 SLC38A6 MXD1 PPM1D UTP14A LTV1 TALDO1 ZMAT2 TMEM126A FRAT1 NR3C1 KCTD2 GBA1 TSHZ2 ZDHHC18 ZNF675

Column: 41598_2017_15221_MOESM6_ESM.xlsx-GlattOut-Unnamed_219
Caption: The constructed network contained 21**5**  Supplementary Table 5
Genes (241): UBE2B PFKFB3 STAM2 ZNF641 UROS PPP1R11 SEC31A IARS1 WIPF2 ZDHHC18 RWDD2B SHPRH SSH2 GLUL MKLN1 TREM1 SKIC3 MAML1 LYRM2 RTF1 ZNF281 LTV1 TBC1D31 SIRPA MAP7D3 PFKFB4 MRTFB PINX1 PPP5C WAC LRTOMT PACSIN2 KDM4C UNC13D PTTG1IP ZNF260 SLAIN2 FAR1 STARD10 IPO9 MCCC2 PDK3 YARS2 STX3 ZNF20 KDM6B ZNF326 PPP1R3B URM1 SKAP2 FBXO38 TDRD3 PLEKHG4 RTN3 LILRB5 OSBPL3 IFNAR1 MYO1F SRFBP1 GSK3A SPOPL HMG20A DOK3 OSBPL2 SETDB2 SDCBP PREX1 IVD TRIM32 SP3 ZNF519 ZNF286A MAP3K3 RECK WDR4 RIMKLB MAPK1 TRMT5 ZFYVE21 ZNF549 VASP PRPS1 PRMT7 ZMIZ1 OXSM RGS19 PEX26 SIGLEC9 TP53I11 MTFMT GOLGA2 PHTF2 TAB3 PNMA1 TTC27 POGLUT1 GLIPR2 RUNX2 NCF1 ZNF232 TNFRSF1A RRN3 ZDHHC4 VCPKMT IER3IP1 GNAI2 JARID2 THOC5 R3HDM4 TMPO EPS15L1 MEF2D SBDS PPP1R10 PINK1 RNF24 TSC22D4 WDFY3 TMEM115 PPP1R15A TMEM229B XPOT KRAS NUAK2 TRPM6 ZNF592 RPS4Y1 TCERG1 NVL CMTR2 TRUB1 LRCH4 LTB4R ZNF213 REXO2 THEMIS TLE4 STK35 RCOR1 GRB2 PCYT2 S1PR4 TAF12 RGS18 NFATC2IP SHOC2 TC2N SLC43A2 HSPA9 VNN1 TIMM44 POLR1C NR2C1 SLA MAML3 SERBP1 SPI1 ETV6 SS18 RAB1A SF3B2 PTGS2 ILF3 MED31 ZBTB5 TDP1 MMAA RNMT SSB POLR3D WDR5 GPHRA VPS52 TMCO6 TBC1D14 POLA1 TIMM8A FKTN SACS GBA1 MIDN PNRC1 N4BP1 NPEPPS PLEKHM1 RAD23B PPP2R5A RAB5C TP53 RAD51C GCA P4HTM POLH ZNF318 YIPF3 RORA PDZD11 MYH10 HSD17B11 PRELID1 STK25 TMEM242 SLC39A10 ZNF845 NARS2 RALBP1 ZNF680 WBP4 ZNF614 NUMB UBAP1 TP53INP2 SLC6A6 MEGF9 TTC16 MRPL35 MAPK14 RAB10 UTP3 RASGRP1 PTEN PXK SOS2 POLR3C MCCC1 TAMM41 KPNA1 SFXN5 FTL USP32 MID1IP1 TULP3 HNRNPA1 S100P MKS1 USP4 RCC1L KDM1A NDEL1 THBS3 TSG101

Column: 41598_2017_15221_MOESM6_ESM.xlsx-GlattOut-Unnamed_221
Caption: The constructed network contained 21**5**  Supplementary Table 5
Genes (235): PRMT7 SUMF2 SDAD1 ZNF235 SLC12A2 GDE1 VMP1 SDF2 YTHDF3 ST3GAL2 RAF1 SCRN1 STAT5B UBE2R2 PRPF19 MAP1LC3A GMFG ROPN1L TNNI2 SEC14L1 MGRN1 LRP10 ZNF30 NUP214 PHC2 SLC12A6 PHF21A MAEA TXLNG ZNF621 LAMTOR3 NUP205 KDM3B N4BP1 GOSR2 HSDL2 RNF111 ZNF607 FLII TDRKH SLC6A6 VPS8 TPRG1L PITPNA UTP14A IQSEC1 MLKL POLR3C RAB2A UBE2B NCF2 PACSIN2 SLC7A6 UBXN2B KMT2E USP4 IFRD1 ZDHHC4 PTP4A1 SCMH1 FKBP1A TSHZ3 S100A9 ZNF646 IFITM2 NSMCE4A METTL2A SRA1 SLCO3A1 RANBP1 PRKCD MYH9 KCMF1 RASGRP4 ZFAND3 PSEN1 TSTD2 STK38L ZBTB9 SLC44A2 PYM1 PA2G4 SIRPA RBMS1 KDM6B STK40 SYNJ1 TMEM33 RAB8A ZNF230 MAPK3 RPGRIP1L FBXO33 ZFP90 SHPRH IGF1R TRIB1 NUP43 ZNF217 PELI2 ST8SIA4 TTC3 ZNF566 RTN3 GNB2 RFC1 PRKAR1A SCOC PAFAH1B1 POLA1 PROSER1 DPEP2 TMEM127 PUM3 TMEM234 IARS1 TPD52L2 NEDD9 RAB33B TM2D2 ICAM3 WDFY3 RAB35 SHISA5 MLX MARK2 POP1 UBASH3A PTPN4 SPRY3 GLT1D1 PLCG2 PILRA RBL1 POLR3A RPS6KA1 LAMP2 PFKFB4 UBAP1 RELT NRBF2 H3-3B TUBB ZDHHC7 UBE2W PPP4C PSMC1 SPTLC1 MESD MAML1 SCP2 YIPF1 ZNF782 PGAP3 PAK1 TRPM7 POP5 SF3A3 OSTF1 PYGL MKS1 ZNF420 TBL1X GCLC YARS2 PPP1R21 IPMK ZNF91 VPS37B WDR26 POLR2M MIOS TLR1 TTC27 PRDM8 ZBTB5 SLC11A1 SLC25A25 SRP68 MAP3K3 STARD7 POMGNT1 PLEKHG3 ZNF800 TM9SF1 RNF169 USP9X TMEM168 ZNF691 SELENOI SPAG9 RREB1 MTMR3 GUF1 SH3BP2 MAP3K4 POLR3E G6PD TFE3 SSBP1 FUT7 PPP2R1B SLMAP RP2 XRCC5 TMCC3 TMCO6 RXYLT1 STX3 PALS1 ZNF641 ZBTB34 ZNF687 KBTBD2 MTBP OSBPL11 NEMP1 NDEL1 PPP3CA POGLUT1 SLC15A4 ZNF146 RAB31 ZNF22 EVL ZNF354A RHOG GRAMD2B YPEL5 IFT54 LMTK2 PPM1F HSPA9 RAB7A SVIL

Column: 41598_2017_15221_MOESM6_ESM.xlsx-GlattOut-Unnamed_223
Caption: The constructed network contained 21**5**  Supplementary Table 5
Genes (233): MTMR10 PPM1F DYSF CDC50A RSKR SCYL1 SBF2 GAB2 EXOSC10 RAB7A TFE3 TAB3 IFNGR2 GLUL UBN1 ZMYND11 RASGRP4 TRNAU1AP MBNL3 TRUB1 TRIM25 TMEM38B PLEKHA1 ZNF746 SOS2 MAP2K7 ZNF267 RNF26 UBE4B TTC31 PLEKHB2 WAPL LRP10 PAAF1 TNRC18 KCMF1 IQGAP1 MAPKAPK5 SIGLEC9 PPOX THUMPD3 ZNF652 PAFAH1B2 YOD1 FCGR2A SIK3 ZPR1 PLCG2 STX3 PHF21A PPM1D SIRPB2 PPP1R10 ZNF143 ZNF623 UNG MARCKS YWHAB OAZ2 LIN54 TOP1 WIPF2 TRIM39 IL6R SLC12A6 TGFB3 TFEB ZNF331 TPD52L2 SQOR MTCH1 PTCD3 MMADHC RECK TMEM88 ZBTB25 ZNF32 VWA5B1 RTN4 GMPR2 NEK7 GPN1 SHPRH MMAA PPP4R2 ZFYVE16 TOMM70 FMNL1 PPAT SLC25A37 SRGN STAT5B ZSCAN12 NCF4 RENBP MAML3 POLR1F OTX1 POLE3 NUP214 RAB11A VPS4B HBP1 RNF169 TLCD5 TALDO1 ZNF232 SMG7 KCNJ15 TMX4 HAUS6 STX17 PRRC2A SRSF11 SRPK1 IFITM2 SF3A3 RNF130 VPS45 QPCT IER3IP1 RARA SLC24A1 TMEM209 PAF1 FPR1 USP32 PREX1 PRKCQ OSBPL8 OXSM PSME3 ST6GALNAC2 KDM6A SLC16A7 NUP160 TMCC1 PHF23 SMC5 GGA2 YIPF3 PCID2 SIPA1L1 KMT5A PHF2 SLC41A3 SOD1 SKA2 SIRPB1 GDE1 PPIH ULK3 RC3H1 NEMP2 NCF2 PLEKHM1 LBR NRDC ZNHIT6 MRPL11 STXBP2 LRTOMT PTBP3 ZDHHC7 UBXN2B MARS2 POLR1C ZNF507 TAF5L NUP98 YPEL5 ZNF350 RAB3D SUSD6 MAP4K4 GCFC2 SLC9D1 TXLNG TM9SF1 PIGO PHTF1 SDHB STX10 FAM120A UMPS SPAST MLX SDCBP REM2 SLC19A1 SLC44A2 RFX1 TMEM127 ZNF516 POLR3A ZBTB9 TMPO PHC2 RWDD2A RAC1 MNDA KDM1A MTMR4 PTEN UTP18 RAD50 UHRF2 HTRA2 MYO1F MAGOHB RAB5A PRKCB ZNF680 MANSC1 STAT6 HSPA6 MIDN WDFY4 ZFAND3 TYW3 PPP1R3B POMGNT1 RPUSD4 RBM41 TMEM164 TREM1 ZNF480 WNT10B ZNF681 NECAB2 MLF2 RAPGEF2 GNPDA2

Column: 41598_2017_15221_MOESM6_ESM.xlsx-GlattOut-Unnamed_225
Caption: The constructed network contained 21**5**  Supplementary Table 5
Genes (225): ZNF519 RAB8B PLXDC2 SMARCAD1 UBA2 PPP1R18 IMPDH1 SDCBP VAMP3 USP10 PINX1 WAS WDR12 IARS1 TBL1X TNFRSF1A SYNJ1 UBE4B ZNF286A WNK1 NFAM1 SH3GL1 RAF1 ZUP1 MBOAT2 PGAP6 ILF3 PTBP3 KDM1A MAP3K11 SPI1 TOMM70 STX3 GLYR1 TAOK3 PSMG2 ZNF746 LRP8 LMBRD1 RHOG SLC25A44 NDEL1 MBOAT1 ZNF267 PRKAR1A RENBP RAB1A TESK2 TLE3 MIOS SLC22A15 UBE2H GNAQ PSMC2 SLC25A32 RAB7A RAD23B HDLBP MNAT1 ZNF32 HTATIP2 STRADA TMX4 XPOT NFE2 TXN POLR3C PLEKHO2 RP2 HACE1 PISD PADI2 TMED3 SLC12A6 SLC44A2 USP53 SLC12A4 ZNF740 EXOSC2 ZMAT5 PPM1F THAP12 ZNF586 PLRG1 ZNF416 MRPL9 MTMR6 LTBP2 ZFP30 UBP1 STAM2 TADA1 RNF135 MTREX MNDA PXN NUCLEOLIN PPIH UROS VASP TMPO SS18 NUMB MAPK11 SLC11A1 ZNF217 PPP1R15A ZFAND5 TMEM59 MTBP RIN3 FTL PPP1R13B ECE1 FRAT2 KIF3C MYO9B OXSR1 SPEF2 MPZ PDHX TRAPPC2 PTPN12 SLAMF6 SRRD ZC3H11A GCLC METTL3 ZDHHC4 CEMIP2 UBA5 MARK2 PAIP2 OSBPL2 GLMN MTO1 RCOR1 TIMCC SLC38A1 MKNK2 RTN4 IFRD1 HCAR2 MTRR TBC1D30 TBC1D14 RABGEF1 MRPL43 MCTP2 WAC KANSL3 SLCO4C1 VGLL4 NCOA1 STXBP2 LLPH TMEM120A KIFBP PACS1 PURA MPP1 MAP1LC3B2 ZNF691 PWP2 FAABTP PIP4P2 KCNJ15 TOPORS RNF24 WDR47 NUP43 GPAM SEC14L1 RTTN TMEM237 PCCA KDM6B ZNF510 ZNF701 TUBE1 GPSM3 RABL2B UBA1 PHF12 SOD2 PHF23 GMFG ZZZ3 PLEKHM1 YPEL3 PTK2B TNFRSF10C SEC22A UQCC1 XPNPEP1 ITPRID2 RASGRP4 IFNGR2 SLC6A6 ZBTB34 MAP2K3 POLR2M PSEN1 RFC1 S1PR1 FNDC3B IFITM2 PPP1R12A RAD54L2 URM1 TMUB2 SUMF2 SLC26A2 SPOPL ZNF106 TMEM106C PPP1R16B GLIPR1 RTN3 TSEN15 SCOC NVL RASSF2 TTC31 NUP205

Column: 41598_2017_15221_MOESM6_ESM.xlsx-GlattOut-Unnamed_227
Caption: The constructed network contained 21**5**  Supplementary Table 5
Genes (220): RASSF3 POLD2 TPD52L2 GPR108 KCNE3 DCAF1 MKNK2 RAF1 IARS2 TAF7 PSME3 NEDD9 IMMT TMEM184B TAX1BP1 COP1 RANBP1 TNFRSF1A VNN1 TNFSF10 MRPL9 MGAM NVL LMBRD1 TDP2 STK3 SELL SPI1 LRTOMT SSB XRCC6 POLR3C PTPN2 ULK1 ZNF540 ZNF563 TASOR UBA5 NOP56 WDR36 YARS1 SEMA4B TOM1 WDR74 NUP88 MARK2 PAFAH1B2 NFE2 SRP68 FTO MSTO1 ZRANB1 ECI2 SLC4A7 SNAPC5 PRR13 GNG10 TRIB2 WNT10B HNRNPA1L2 SLC25A38 PRDX2 PFKFB4 MRM3 TFE3 R3HDM4 QTMAN PSMD6 NAA60 RRM2B UBR2 SUPT16H KDM6B SF3B3 PHF21A SDCBP UBA2 SLC9A1 PREX1 MMP25 ZSWIM6 NIFK ST8SIA4 PPP2R1B OSBPL2 MTX3 RBM47 USP32 NPEPPS NCOA2 S100A6 SLC6A6 PDLIM7 SPRY3 MAPK3 PTEN POLDIP3 PAQR8 QKI MAP3K3 USP4 WDR3 RAB21 SUN1 UFL1 NUP98 ZMYND11 ZNF84 RALGDS RTTN ZFAND3 PITPNA ZNF652 RASGRP4 STX3 SLC25A32 USP54 SVIL RNF125 TXLNG PRKAB2 TAF9B RASSF2 SLC19A1 GRB2 PRPS1 MIS12 RAP1A FNIP1 GTF2H3 ORMDL3 PSMD14 ZNF213 TMEM71 ZNF570 SLFN5 SRFBP1 MAST3 SIPA1 PPP4R2 MBD6 HCK ZNF485 PXN IQSEC1 GLS SNAP23 SLC35A2 MXD1 RAB31 SACS WDR26 KDM6A MCTP2 FTSJ3 ELP1 UBN1 ST3GAL2 UBAP1 RGS14 RRP15 PLXNC1 TMEM116 LASP1 OTUD5 PLEKHO2 ZAP70 SLC44A2 RGS19 EXOSC7 PIP4P2 MAPKAPK2 PGLYRP1 RIC8B MTR WDR20 TREM1 IFT54 MAML1 PMPCB ZNF827 IFITM2 ZNF263 IPMK PDCD11 ZNF746 TBL1X TSC22D4 ZNF486 KIAA0232 SH3BP2 SORL1 ZDHHC5 RBM41 SIGLEC9 PAK2 MAP3K5 UFM1 MRPS30 ZFYVE16 SYNJ2BP ZNF32 WBP2 TMEM41A TMX2 STXBP2 METTL16 TP53RK URM1 PPM1F TUBA1A GNAI2 MOB3A MTMR6 USP45 RBM23 PPP2R3C LRRC4 RAC1 NBEAL2

Column: 41598_2017_15221_MOESM6_ESM.xlsx-GlattOut-Unnamed_229
Caption: The constructed network contained 21**5**  Supplementary Table 5
Genes (218): PSMC1 USP9Y SUSD6 TRIP4 TRIM8 MSN NVL MXD1 VDR SMARCAD1 PHF12 RP2 TYK2 USP32 TXNRD1 PGD MAP3K3 SIRT7 MME TRAF1 MAU2 STX5 SELL SIRPD ZFYVE1 RAF1 SRSF3 LCMT2 TNFAIP2 ZNF384 PPM1D TCERG1 MOB3A WDR45 STXBP2 SEPSECS ULK1 UPF1 KDM6B STAG2 SSBP1 NAA30 SLFN5 METTL13 RNF125 XYLT2 RAB35 PAK2 HEATR1 ZNF691 ZNF354A GRB2 PRKD2 ZBTB4 MRPS27 PSENEN HCLS1 TOPORS RNF40 LONRF1 SMARCAL1 MMAA IBTK TBK1 TLR1 RMND1 N4BP1 SIPA1L1 MBOAT7 SYK YPEL5 RASSF3 RAB5B SCAI SOS2 SSRP1 SFXN1 SYNCRIP PSTPIP1 ZNF517 XPR1 SMC5 QKI TFEB MLKL TMEM43 POLH ZNF33A SFT2D1 GPSM3 IFNGR2 SFMBT1 FYCO1 VMP1 HNRNPDL ZNF664 RBMS1 SSH2 PORCN RNF111 PINK1 PRMT7 USP5 ZNF549 TSEN2 MAP4K4 TBC1D1 PXN PCBP1 PGM1 RXRA NECTIN1 RALB UBAP1 RCN3 PTPN4 SLC36A1 SHLD2 RAB33B GOT1 RAB43 GTF2H4 TFE3 VPS13A PLIN3 PLXNC1 FPGS TADA2B YARS1 PRDM8 MAPKAPK5 MYO1F QTRT1 TNRC18 STX12 POLR2M ZNF267 ZNF383 UNC119 PAN3 NPL OSBPL11 ZMYND11 MTREX NCSTN WDR89 POLR3A PSMD14 STAT3 SULT1B1 TNFRSF9 POP5 PTBP3 TREM1 NFIL3 SRA1 F11R STX7 TRAT1 MANSC1 REPS1 MLF2 UBE2B IL17RA RASA3 PACSIN2 NPEPPS MAP3K4 SORL1 MPHOSPH9 UNC13D TMEM91 SLC39A10 RABL3 R3HDM4 NFAM1 H3-3B PPP5C ITGA5 RASGRP4 GNB2 SLC25A26 MTX3 ZFYVE16 PFKFB4 PRKX SEMA4F WDR26 UBE2Q2 WDR43 SPI1 ZNF263 TASP1 ZNF607 LPAR2 PPP3CC CMTR2 IQGAP1 SLC38A1 STARD7 EDEM2 RSBN1L NCOA2 GTPBP4 TLE4 TLCD5 MARK3 OSBPL2 ZNF91 MTFMT TAF12 RARG NCLN KDM2B TSEN34 RHOG IL1R1 IMPDH1

Column: 41598_2017_15221_MOESM6_ESM.xlsx-GlattOut-Unnamed_231
Caption: The constructed network contained 21**5**  Supplementary Table 5
Genes (212): PRR13 MKRN1 U2SURP WWP1 ZNF607 SETDB2 RNF149 TASP1 UPF1 TRIM32 NFE2 RNASET2 KIAA1191 MBP IL1RN STAT6 R3HDM1 USP9X YPEL5 TRIM14 SIDT1 ZNF45 MAP3K5 PXK SSBP1 HS1BP3 IRF2 ZNF746 PTGS2 SS18 PREX1 TCEA1 PCMTD1 MLX UPF3B TOMM70 MRPL1 MARF1 THOC5 MTMR3 HACE1 ZBTB4 GAB2 WBP2 PSEN1 SLC8A1 QSOX1 UBAP1 SACS SLC25A38 KIAA0232 UBE2B RPAIN RAB3D RCC1L RIN3 STX3 SLC9B2 PPP4C XRCC6 PPP1R16B N4BP1 PPM1F SAMD8 IP6K1 GPSM3 TMUB2 TALDO1 ZER1 SUPT16H RAB21 TAB3 MARK2 AFG2A STXBP2 SLC35B2 RAB11A ZZZ3 TET2 SORL1 MRPL19 ITPK1 ZNF76 STRADA ZNF117 MYEF2 OSGIN2 TFAP4 LRP10 UTP15 VRK3 KRABD5 ZNF420 ZNF148 SKIC2 CILK1 SLC35E1 USP22 MBD6 H3-3B PXN GRB2 PHC2 NEDD9 REM2 TNFRSF1A PPP1R8 DENND10 RAI1 DNAAF10 RBMS1 PCID2 RAB5B TTC12 GNPDA2 PSMD6 TYW3 MAP2K4 HAL FTSJ1 SH3GLB1 PBX2 PAQR8 ZNF32 RCOR1 USP19 ZMIZ1 RBM22 STXBP3 ZMPSTE24 ZNF559 SP3 THYN1 FUBP1 SH3BP5L IL10RB HECA ZNF709 TOR1A N4BP2 PPIA RASA3 SDF2 MSTO1 PRKACA TMEM127 NSUN2 PGLYRP1 H2AZ1 RABGGTB RIC8B PPP1R13B NAPEPLD PRIM1 ZNF286A MCCC2 SPAG9 MMP25 RASGRP4 GOPC TRIB2 ZXDB RNF125 PPP1R3B NFX1 NAB1 WIPF2 TMEM167B STAT3 TOPORS SRSF2 MPZL3 TOLLIP TSPYL1 PHOSPHO1 PAPOLA PTEN PCCA POLR3A MOB3A RAD51C NRBF2 RPS6KA1 UBN1 RASSF3 PINX1 TMCC3 UBE2H SCAMP3 VASP SMARCAD1 SH3KBP1 TMEM140 TSEN34 INPP5A SLC39A14 FASTKD2 SPI1 TADA2A NDEL1 P2RY13 NDUFA5 MBOAT7 RAP1GAP2 MRPS27 UBE4B RGL2 SNAPC3 ZNF512B SBDS H2AC18 MTHFS

Column: 41598_2017_15221_MOESM6_ESM.xlsx-GlattOut-Unnamed_233
Caption: The constructed network contained 21**5**  Supplementary Table 5
Genes (209): SLC6A6 PPP2R3C NECAB2 RB1CC1 ZNF276 ZNF696 MRPL35 VPS33B TRPC4AP TBXAS1 MRPS31 RMND1 RAB7A NAE1 TADA2B SIPA1L1 ZNF567 ZNF232 SH3BP5L STAU1 SSU72 SCAMP3 PLIN3 WDR46 HEBP2 RCOR1 LTV1 SMARCAL1 TRIM37 UBR2 ZDHHC16 NCR3 SDCBP RNF169 ITGA5 TANK IRAG1 IP6K1 TADA1 NFIL3 PCBP1 UTP14A HBP1 KIAA0753 PRKCD SRSF10 SHPRH MOB3A PREX1 MDH1 SDAD1 ZNF213 MAP3K2 SCAI MECR MBNL3 ZSWIM6 RPAIN RANBP6 PELI2 SLA STXBP2 RPL7L1 MXD3 IST1 PSEN1 MRPL19 COP1 TAF1B SYNJ1 RBMS1 STXBP5 NT5C2 LSG1 MRPL3 TMEM45B FBRS ZNF30 MCPH1 PXK NSUN7 MTR PINK1 YARS1 PGM1 ZNF263 QPCT ITPRIP STARD10 FAABTP RNF130 KIF13A TUBE1 PPIH UBE2G2 TTLL1 RASSF2 STAT3 SUV39H2 SPATA2 R3HDM1 NAB1 SH3KBP1 ZNF827 PCMTD1 MAP3K12 MPP1 XPO4 TOP1 PYCR3 RARS1 RASSF3 SMARCD2 PHC2 RAB18 WDPCP WAS PFKFB4 PRKACA TRAP1 SIGLEC5 RER1 G3BP1 SMARCAD1 TTC31 MTF1 TCIRG1 MBOAT7 SRPK2 NFAM1 TLR1 MAP4K4 NEDD9 NAA35 RINT1 TBL1X TLE3 USP19 ZNF117 VPS37B RGS14 TRMT6 SUSD6 PPP4R1 RBAK MBP MCCC2 TARBP1 MED13L RAB3D PTEN HLCS GSK3A SPI1 TENT4A RAD51C ZNF831 NOLC1 USP4 RASGRP4 UTP15 PACSIN2 IL6R VMP1 VASP UBXN2B ZNF746 UBE2N SUCLG2 SMC6 SH3PXD2A MTREX TGFBR2 ZPR1 RUFY2 RAB31 PRKACB GABARAPL2 PRDX5 IER3IP1 NARS2 TUBA1A TMEM43 PEX1 PPM1F TREM1 TST PPP1R15A TAF7 PILRA PTCD3 RAD18 PIP4P2 TNNI2 HCFC2 KIDINS220 UFM1 NEK1 RNF24 H3-3B GORAB WWP2 EHBP1 POLH HCAR2 GPAM RAD1 HSPA1A PSMG3

Column: 41598_2017_15221_MOESM6_ESM.xlsx-GlattOut-Unnamed_235
Caption: The constructed network contained 21**5**  Supplementary Table 5
Genes (210): TIMM50 PPP1R3B SLC7A6 METAP1 SPI1 TAX1BP1 SLC44A2 TALDO1 KIF3C H3C4 TADA1 HADH UHRF2 GPR108 ZNF831 PPP1R15A TMEM41A RHOA TIMM23 YARS2 NOM1 SOCS2 PGAM5 NANS MRPS27 PLEKHM1 PLIN4 NUAK2 TOMM70 WBP2 NUCLEOLIN QKI MCCC2 MRPS31 TLR6 NEK7 ST6GALNAC2 UPF2 TXNL4B MRPS35 SNN NOP58 NPEPPS MCPH1 YIPF3 RAB27A PHB1 SP1 ITGAX EHBP1L1 PPP2R5A TIMM22 SHKBP1 VMA21 RRN3 TSPYL1 RNF135 NUMB MRPL9 STAU1 RAD51B TMEM109 RBM5 NFAM1 CYRIB RNF220 SPAG9 PHF6 SETDB2 ZNF281 RAB21 RABGGTB YPEL5 MTMR3 PGM3 G6PD PLEKHO2 POLR3A MED13L NCF2 IPO9 SRSF3 TLR8 TUBA1A STARD10 KLHL21 UNC119 VPS45 ZNF416 SLC24A1 GPAM UTP18 R3HDM4 ZBTB5 WIPI2 STXBP2 RFX5 HMG20A SMURF1 TRIM59 RNF111 TREML2 HACE1 SCML4 MPZL3 MEGF9 RAF1 SC5D ZBTB34 PRKX RAB2A ULK1 VPS36 SUPT16H SERPINH1 IKBKG PCCA IFT25 MAPK1 XPO6 PURA VAV1 RELT KPNB1 SDCBP IPMK RPE MRPL3 PHF12 PBX2 ZNF267 ZNF133 RHBDD2 SPTBN1 PCYOX1L PREX1 PTGS2 SLC25A46 TCERG1 NNT SEL1L PIP4P2 MTCH1 MXD1 SPIN1 PRKAB2 RPN1 PTBP3 H2BC18 RASGRP1 RASGRP4 VASP RALBP1 RAB3D TBC1D10B KMT5B RASSF3 PSEN1 REXO4 ZXDB USP45 PRKCD ZNF570 TDRD3 TOR1AIP1 ZBTB24 WDFY3 SAMM50 KIF22 HEATR5B UBE2R2 ZWILCH JMJD1C PLIN3 STX3 STK38L TXNDC17 MAP4K4 SLA KCTD2 RBBP7 TECPR2 HCLS1 NAA38 KIF13A SPRYD4 TREM1 STAT5B PYGL PTPRCAP MAEA BLTP3B UBR2 LSP1 GALNT7 PLCG2 RPS6KA1 TBC1D3 MYO1F TNFRSF1A TWF2 ZNF319 RIT1 WDR11 FBXO25 METTL2A SIRPB1 ZNF48 MEF2D RBM22

Column: 41598_2017_15221_MOESM6_ESM.xlsx-GlattOut-Unnamed_237
Caption: The constructed network contained 21**5**  Supplementary Table 5
Genes (199): STK40 ZNF562 COP1 PTMA HACD3 RAF1 SMAD3 STAT4 USP4 MEFV PHF20L1 SIRPA SLC36A1 NAE1 ZNF593 TSEN34 ZDHHC18 MRRF RGL2 ZDHHC4 TBC1D10B PYCR2 MIDN UBAP1 ZDBF2 SRA1 NAA30 NFE2 TOR1A TMUB2 SBNO2 TLR1 HCK WDR20 RNF26 NDUFB6 QPCT RABL3 GCA QTRT1 SERTAD1 MRS2 JPT1 UTP3 UNC13D MEGF9 STX3 NFATC2IP HSPA1A TARBP1 VASP UBR2 TAOK3 RNF13 PMS2 USP53 PXN HECW2 STARD9 N4BP1 PNRC1 NFE2L2 ZBTB25 POGLUT3 GPSM3 NUP98 WWP2 NUMB IMPDH1 NRBF2 RORA USP32 RGS14 PPM1D REXO4 WBP2 TREML2 SSB MAPK9 RBM47 WDTC1 TALDO1 PHF2 KPNB1 ITPRIP SVIL RAP2C ST6GALNAC3 PLXDC2 ZBTB9 SHPRH PTP4A3 ELK4 PINX1 DYNC2I1 TET2 SRSF4 SIGLEC9 TMEM71 TMEM127 RPP30 UBE2W NEU1 VRK3 HSDL2 GCFC2 UTP14A MDFIC NOP56 MRPS35 ZNF584 SPICE1 ZNF544 MTMR3 SLC6A6 WDFY3 RBMS1 PGAP3 HAUS6 PTPN12 TRIM25 ZNF607 STAT3 FAM53C MAPK1 RTN4IP1 TDRD3 PRKCB ST6GALNAC2 TMEM184B PSMB3 LTV1 SPG21 WDR1 RAB5A KLHL21 TFB2M TRAP1 MXD1 YPEL5 H2AC18 PFKFB4 LAMP2 HIPK3 MTMR14 MYD88 ZER1 MSL1 UFL1 NPEPL1 GPR108 RIC8B RAB5B PHF23 RAD51C STXBP4 ZZZ3 PLXNC1 MKRN1 SIDT1 RNF121 ZC3H11A PPP1R3B PTAFR PREX1 IARS1 RRP15 SLA SLC30A5 IPO9 KBTBD2 SS18 TNFRSF9 TTC27 PIGW RAP1GDS1 KREMEN1 USP16 RASGRP4 ZNF267 YIPF3 FBXO4 MRPS9 PELI2 SH3BP2 NUDCD2 METAP2 RIT1 TBCEL SERINC1 TOP3A RAB35 PURA REM2 MAML1 IST1 SLC9D1 MLF2 RAB7A

Column: 41598_2017_15221_MOESM6_ESM.xlsx-GlattOut-Unnamed_239
Caption: The constructed network contained 21**5**  Supplementary Table 5
Genes (198): SNX11 ZBTB39 TGS1 PHF21A UPF1 PTPRE NRBF2 KRI1 NFIL3 ITPRIP UBAP1 WDPCP SHOC2 NR1H2 SEMA4B MXD1 TLR6 MKS1 RNASET2 TDRD3 HNRNPA3 HCLS1 STX10 RBM41 MAPK11 REXO4 MAML1 LASP1 ZNF3 TSG101 TREM1 PKN2 MAP2K3 POLE3 PPP2R5A SYNJ1 NFE2L1 HMG20A RP2 PTAFR SERTAD3 STXBP5 SLC9A1 RAPGEF2 TMEM109 MTAP MGRN1 SAMD4B USP45 RAB10 TRIM39 TMEM33 PHC2 ZNF618 PXN USP54 TCERG1 NEK7 ITGAX RAC1 VPS39 SPOPL VRK3 PIGO MXD3 NAA30 RAB7A FCGRT RAB43 BLTP3B STRN4 H2BC18 GRB2 PTEN VPS45 NTNG2 SPATA2L XKR8 NAA40 SLC43A2 USP13 COP1 RASGRP4 TOR1AIP1 STX3 ZDHHC21 NR1D2 RXRA PIK3CG LAMP2 MVP KCMF1 MTR ZBTB9 PRKX MTMR2 USP9X STAU1 ZNF266 STRADA WAC TLCD5 RASSF2 RAB1A FANCF NUP58 REXO2 H2AC6 ZNF639 NUP54 XPO4 TMCO4 TCEAL8 HSPA6 JDP2 QKI STXBP2 MIS18A SLC12A9 TGFBR1 IARS1 SLC25A38 GPSM3 RMND1 TTC3 PWP1 TM9SF1 PRKACA TFE3 NDEL1 SRSF3 TCTN3 ZFAND3 RGS19 POLG2 MYO1F TRUB1 PIGH TTLL1 ZNF827 RNF13 USP9Y IL17RA RMI1 USP4 NCF4 RNF149 GGA3 SLC25A26 THUMPD2 GDE1 ZNF568 WIPF2 RAB5C POGLUT1 SIPA1L1 RTN4 PI4K2B SLC39A10 IRF2 PMS1 ZNF614 ICE2 RASSF3 MBD4 TMEM43 HCK MDH1 KDM4B TAB2 RBBP7 TPD52L2 TNFSF14 TBC1D19 YARS2 SEC14L1 RIT1 UROS ELP3 PPP4C NUMB MLX ROCK1 RAB8B ZBTB35 NGRN TGDS ZC4H2 MLLT1 RAB21 POGLUT3 NUP98 GEMIN4 ULK1 SF3A3 SLC22A4 ZDHHC17 WWP2

Column: 41598_2017_15221_MOESM6_ESM.xlsx-GlattOut-Unnamed_241
Caption: The constructed network contained 21**5**  Supplementary Table 5
Genes (196): PPM1F TCF20 THBS3 PLEKHM1 RAB11FIP1 TNFRSF1A RPUSD4 RBM22 RBL1 NCBP2 NVL RTTN SUPV3L1 NIPA1 ZMYND11 PREX1 LBR NUMB PJA2 THOC1 PPP1R15B TMEM71 LAMP2 UBAP1 RAF1 TMBIM1 SRSF7 ZFP62 NUDT21 SBNO2 VASP MRPS21 QPCT ZSWIM6 WDR4 MOB3A SVIL ZFP3 TRAP1 MYO1F NADK TPP2 UTY SLC25A44 RAP1A HNRNPH1 ZNF644 SREK1IP1 RASSF2 RP2 ZFAND1 IDS USP9Y R3HDM4 RAB32 TREML2 SQOR RAD1 ZFYVE16 NF2 S100A6 RGS18 WBP2 ELP4 MAP3K3 HMGN3 RAD23B ZFAND3 NDEL1 MED13 POLR1B MLX PIK3CG TEX10 RIN3 TSEN34 RAB27A FAR1 TAB2 WIPI2 RAB35 THAP7 WDR26 MESD TMEM164 RRM2B ZNF646 HEBP2 RAC1 RAB11A LAT2 NECAB2 SKAP2 RIOK1 SEC14L4 MARK2 RFFL NARS2 NLRP12 ICAM3 KCNE3 ZNF568 STRN4 SMARCAD1 TUBA1A SNX11 RAB10 THBD SFMBT1 NUP98 UBE2W FGD3 N4BP1 UNC13D PTAFR TADA1 GSTCD RPL7L1 USP32 TTC39C ST6GALNAC2 ZBTB41 SLC36A1 IQSEC1 IST1 USP12 ZNF146 SLCO3A1 TAOK3 PRKCD SLC16A5 HMGCR KDM4C TIMM17B RHOG SLC25A35 TFE3 RAB1A LILRB5 PPP1R3B UBE2B TM2D2 YIPF3 SYNJ1 GFER MAPK3 PIK3CD VMP1 PPP1R15A MYD88 VAMP3 SF3B3 ZNF45 RGS2 RNF115 PILRA NRBP1 RHBDD1 TBC1D30 OSBPL2 LIG3 RNF169 PPP3CA HEATR1 THUMPD3 KAT8 NAA15 XPO6 ZFP64 STXBP2 VWA5B1 SNU13 STX3 MMAA SPEF2 ZNF592 STARD10 GRAMD2B TC2N TMEM33 KDM6A PTCD3 PHF23 KDM5D MNAT1 SIK3 RBM47 TLCD5 GIMAP7 MTRR HRH2 RNF149 NRDC GEMIN4 TSR1 TMEM41A
